Paper: PMC4812527 (part 1 of 2)
Gene lists read by software from the paper's tables and supplementary files (Rummagene). Names were converted to human gene symbols, whatever the organism studied; row order is not kept.

Column: MSB-12-861-s004.xlsx-Table_EV2-Unnamed_1
Caption: with significant reduced granulocyte and increased B‐cell numbers in newborn children from smoking mothers (**Table EV2**)  Table EV2  Click here for additional data file
Genes (6): ACAD8 CD28 CD8A KIAA0930 KLRD1 LILRB4

Column: MSB-12-861-s005.xlsx-DMRs_Children-Symbols_Within_DMR
Caption: comparison of the smoking and the non‐smoking individuals at time of birth (Fig 2, **Table EV3**)  Table EV3  Click here for additional data file
Genes (1758): A4GALT AACS ABCA1 ABCA8 ABCB5 ABCC2 ABCC4 ABCG1 ABCG5 ABI1 ABITRAM ABL2 ABTB2 ACBD5 ACOX3 ACP3 ACVR2A ADAM12 ADAM19 ADAM32 ADAM9 ADAMTS10 ADAMTS12 ADAMTS16 ADAMTS9 ADAMTSL3 ADARB2 ADCK1 ADCY2 ADCY4 ADCY9 ADGB ADGRA3 ADGRD1 ADGRE1 ADGRE2 ADGRV1 ADIPOR2 ADTRP AEN AFF3 AGAP1 AGBL1 AGBL4 AGMO AGTPBP1 AGTR1 AGTRAP AGXT2 AHCYL2 AHRR AIDA AJAP1 AK4 AK7 AKAIN1 AKAP13 AKAP6 ALDH18A1 ALDH1A2 ALDH7A1 ALG14 ALG9 ALK ALOX5AP ALPK1 ALPK3 ALX3 ALX4 AMBRA1 ANAPC1 ANGPT1 ANK1 ANK2 ANK3 ANKFN1 ANKMY1 ANKRD11 ANKRD27 ANKRD36 ANKRD42 ANKS1B ANKUB1 ANO10 ANO2 ANO3 ANTXR1 ANTXR2 ANTXRL ANXA11 ANXA2 AOAH AP1B1 AP3B1 APBA1 APBB2 APMAP APOL3 APP AQP9 ARAP2 ARFGEF2 ARHGAP15 ARHGAP22 ARHGAP23 ARHGAP26 ARHGAP42 ARHGAP44 ARHGEF1 ARHGEF28 ARHGEF3 ARID1B ARID2 ARID3A ARK2N ARL15 ARL6IP6 ARMH1 ARMH3 ARNT2 ARPP21 ARSB ASAP1 ASAP3 ASB5 ASCC3 ASIC2 ASIC5 ASTN1 ATAD2B ATCAY ATF3 ATF7IP2 ATG10 ATG16L1 ATG2B ATIC ATM ATP12A ATP1A4 ATP2B2 ATP2B4 ATP6V0D2 ATP6V1C1 ATP8A1 ATP8A2 ATP8B1 ATP8B3 ATP9B ATPSCKMT ATRNL1 ATXN7L1 AVL9 AXDND1 B3GALT1 B3GAT1 BAHCC1 BAIAP2 BANF2 BAZ1A BBX BCAP29 BCAS1 BCAS3 BCHE BCL11A BCR BEAN1 BEND3 BHLHE40 BICD1 BIK BIN1 BLACAT1 BLM BLOC1S2 BMPER BMPR1B BNC2 BNIP2 BOLA3 BORCS5 BRF1 BRINP1 BSN BTBD7 BTBD9 BTD BTRC BUB1B BZW2 C10orf143 C10orf90 C11orf65 C12orf42 C14orf132 C19orf12 C19orf67 C1QTNF7 C20orf96 C2CD3 C2orf76 C2orf81 C7orf57 C8B C8orf34 CA10 CAAP1 CABIN1 CACHD1 CACNA1C CACNA2D1 CACNA2D3 CACNA2D4 CACNB2 CACNG3 CADM1 CADM2 CADPS2 CAGE1 CALN1 CAMK1D CAMTA1 CAPN13 CAPN2 CAPN8 CAPRIN2 CAPZB CARD16 CARHSP1 CASP8 CASR CATSPER4 CATSPERB CAV1 CC2D2A CCDC102A CCDC12 CCDC148 CCDC149 CCDC150 CCDC158 CCDC171 CCDC175 CCDC30 CCDC38 CCDC42 CCDC68 CCDC7 CCDC88A CCN4 CCS CCSER1 CD109 CD226 CD247 CD300E CD48 CD82 CD96 CDC123 CDC42BPA CDC42EP3 CDCA4 CDCP1 CDCP2 CDH1 CDH12 CDH13 CDH18 CDH20 CDH22 CDH4 CDK13 CDKAL1 CDX2 CEACAM3 CELF2 CELF4 CELF5 CELSR2 CEMIP CEMIP2 CENPC CENPE CEP104 CEP128 CERS3 CERS6 CFAP410 CFAP46 CFAP61 CFAP77 CFAP97 CFDP1 CFLAR CHCHD3 CHCHD6 CHD2 CHD4 CHIA CHKA CHN2 CHRDL2 CHRNB3 CHST1 CHST8 CIAO2A CIITA CIMAP3 CINP CLEC2A CLEC2B CLEC2D CLEC7A CLMN CLOCK CLPTM1 CLRN2 CLSTN2 CLYBL CMKLR2 CMPK1 CMTM7 CNBD1 CNTLN CNTN3 CNTN4 CNTN5 CNTN6 CNTNAP2 CNTNAP3 CNTNAP5 COA1 COBL COG2 COG3 COG5 COL14A1 COL19A1 COL1A2 COL21A1 COL23A1 COL24A1 COL25A1 COL28A1 COL4A2 COL4A4 COL9A1 COLEC12 COLGALT2 COLQ COMMD10 COMMD2 CORO2B COX7B2 CPA2 CPED1 CPLX2 CPPED1 CPS1 CPT1A CRACD CRACDL CREB5 CRIM1 CRPPA CRTAC1 CRTC1 CRYBG3 CSGALNACT1 CSMD1 CSMD2 CSMD3 CSRNP1 CSRNP3 CSRP3 CTIF CTNNA1 CTNNA2 CTNNA3 CTNNB1 CTNND2 CUBN CUEDC1 CUL3 CUX1 CWC22 CWF19L1 CXCL9 CYFIP1 CYFIP2 CYP2A7 CYP2C8 CYP4F3 CYP4V2 CYP4X1 CYP4Z1 CYRIB DAB1 DACH1 DAP DBF4 DBT DCBLD2 DCC DCDC1 DCDC2 DCHS1 DCLK2 DCTN2 DDX25 DDX31 DENND1B DENND2B DEPTOR DFFB DGKB DGKH DGKI DHRS4L2 DHRS7 DHX37 DIAPH3 DIS3L2 DISP3 DKK3 DLC1 DLG1 DLG2 DLG5 DLGAP1 DMPK DNAAF11 DNAH11 DNAH5 DNAJC1 DNAJC10 DNAJC18 DNAJC5 DNER DNM3 DOCK1 DOCK2 DOCK5 DOCK8 DOCK9 DPCD DPF3 DPH3 DPP6 DPY19L3 DPYD DPYS DRAM1 DRC11 DRC8 DSC3 DSCAM DSCAML1 DSE DSG4 DSP DST DTD1 DTX2 DYM DYNC1I1 DYNC2LI1 DYRK1A DYSF DZANK1 E2F4 E2F7 EBF1 ECI2 EDIL3 EDNRB EEF1AKMT2 EFCAB11 EFCAB14 EFS EGFLAM EIF2AK1 EIF2S2 EIF3K EIF4G1 EIF5AL1 EIF5B ELAC2 ELF2 ELMO1 ELOC ELP4 ELSPBP1 EMID1 EMILIN2 EML4 ENO1 ENOX1 ENPP2 ENPP3 ENPP6 ENTPD1 ENTREP2 EPB41L1 EPB41L3 EPB41L4B EPB41L5 EPHA5 EPHA7 EPHX1 EPM2A EPSTI1 ERBB4 ERC1 ERC2 ERCC6L2 EREG ERG ERI3 ERMAP ERP27 ERV3-1 ESPN ESPNL ESR1 ESRRB ESRRG ETS1 EXOC4 EXOC6B EYA3 EYA4 EYS F13A1 FAAH FAHD1 FAM107B FAM110B FAM114A1 FAM135B FAM171A1 FAM184B FAM187B FAM193A FAM53B FAM89A FANCC FAR2 FARS2 FBLN5 FBXL13 FBXL17 FBXL7 FBXO3 FBXW10B FBXW4 FCRL1 FDXACB1 FFAR4 FGD3 FGD4 FGD6 FGF12 FGFR2 FHAD1 FHIT FHOD3 FIP1L1 FKBP5 FLI1 FLNC FLVCR1 FMN2 FMNL2 FMO3 FN1 FN3K FOXJ3 FOXP1 FOXP2 FPR1 FRAS1 FREM2 FRMD4A FRMD4B FRMD6 FRRS1L FRY FSHR FSTL4 FUT9 FZD7 GABBR2 GABRA1 GABRB3 GABRG3 GABRR3 GADL1 GALNT10 GALNT12 GALNT14 GALNT15 GALNT9 GALP GARNL3 GAS6 GAS7 GATAD2B GATC GBE1 GCH1 GCNT1 GCNT2 GCSAML GFI1 GFI1B GFOD1 GFPT2 GFRA1 GGT7 GGTA1 GIGYF2 GLB1L3 GLI3 GLIS1 GLIS3 GLP2R GLRA3 GNA12 GNA14 GNAO1 GNG12 GNG4 GNG7 GNPTAB GOLGA5 GOLGA8A GOLGA8O GOLPH3L GP6 GPA33 GPALPP1 GPATCH2 GPATCH2L GPBP1L1 GPC5 GPC6 GPD2 GPR149 GPR35 GRAMD1A GREM1 GREM2 GRIA1 GRID1 GRID2 GRIK2 GRIK3 GRIK4 GRIP2 GRK1 GRK3 GRM1 GRM7 GRM8 GSK3B GSKIP GSTA4 GSTZ1 GTF2A2 GTF2H5 GUCA1C GXYLT2 GYPC HACL1 HAO1 HAPLN4 HAUS1 HAUS5 HAVCR2 HBS1L HCRTR2 HDAC4 HDAC7 HDAC9 HECW1 HEPHL1 HERC3 HFM1 HHAT HHLA2 HIKESHI HIPK2 HIVEP3 HK1 HLA-DPA1 HLA-DPB1 HLA-DQB2 HMGCLL1 HNRNPC HOMER1 HOOK1 HOPX HPCAL1 HS3ST3A1 HS3ST4 HS6ST3 HSD11B1 HSD17B3 HSD17B4 HSDL2 HSF5 HSPA12A HSPG2 HTATIP2 HTR3B HTRA3 HTRA4 HTT HUNK IARS1 IBTK ICA1 IFI35 IFNAR2 IFRD1 IGFBPL1 IGLL1 IGSF5 IL10RB IL16 IL17C IL1R1 IL21R IL6R IL6ST ILF3 INAVA INPP4B INPP5A INPP5D IPO11 IPO13 IPO8 IQCK IQGAP2 IQSEC3 IREB2 ISM1 ITGA1 ITGB2 ITGB5 ITPR2 ITPR3 ITPRID1 JAKMIP1 JAM2 JAZF1 JKAMP JMJD1C KALRN KANK4 KANSL1 KAZN KCNB1 KCNB2 KCND3 KCNE3 KCNH5 KCNH7 KCNH8 KCNIP4 KCNJ16 KCNJ2 KCNK10 KCNK2 KCNMA1 KCNN2 KCNS3 KCTD1 KCTD16 KDM1B KDM4C KHDRBS2 KIAA0319 KIAA0930 KIAA1217 KIAA1958 KIF13A KIF16B KIF20B KIF24 KIF26B KIF3B KIF5C KIF6 KIRREL1 KIRREL3 KLF12 KLF7 KLHL1 KLHL21 KLHL6 KLKB1 KMO KNG1 KNSTRN KRT84 KSR1 L3MBTL4 LACRT LAMA2 LAMA3 LAMA4 LARGE1 LARS2 LASP1 LATS2 LCOR LDB2 LDLRAD3 LDLRAD4 LGR5 LGR6 LHFPL3 LHFPL5 LHPP LHX6 LIFR LIG1 LIMCH1 LIME1 LINGO2 LIPC LIPF LMBR1L LMBRD1 LMNB1 LMO2 LMO3 LMO7 LMOD1 LMTK3 LNX1 LONRF2 LOXHD1 LOXL4 LPAR1 LPCAT2 LPIN2 LPP LPXN LRCH3 LRCOL1 LRFN2 LRMDA LRP11 LRP1B LRP2 LRP5 LRRC20 LRRC23 LRRC4C LRRC72 LRRFIP1 LRRK1 LRRN1 LSAMP LTBP2 LUZP2 LYRM4 LYST MACROD1 MACROD2 MAD2L2 MAEL MAGI1 MAGI2 MAML2 MAML3 MAN2A1 MAP2 MAP2K1 MAP2K5 MAP2K6 MAP3K7CL MAP9 MAPK10 MAPKAP1 MARCHF1 MARK3 MASP1 MATN2 MAVS MBD5 MBNL1 MC2R MCC MCCC2 MCM10 MCTP1 MCTP2 MDGA1 MDGA2 MDH1B MEF2A MEF2C MEGF11 MEIOB MEIS1 MERTK MET METTL24 MFF MGAM MGAT5 MGLL MIA2 MICB MIOS MIS18BP1 MKLN1 MLLT1 MLPH MOB2 MOK MORC1 MORN4 MOXD1 MPHOSPH6 MPP2 MPRIP MREG MRPL13 MRPS28 MSH3 MSI2 MSRA MST1R MT1A MTBP MTCL1 MTHFD1L MTMR10 MTMR11 MTMR2 MTMR7 MTR MTSS1 MTUS1 MUC19 MVB12B MX1 MYBPC1 MYBPC2 MYH15 MYO10 MYO16 MYO18B MYO1B MYO1D MYO1G MYO3A MYO3B MYO5A MYO5B MYO7A MYOF MYOM1 MYPN MYRIP NAA15 NAA35 NAALADL2 NALCN NAPB NAV2 NAV3 NBAS NBPF3 NCALD NCAPG2 NCK2 NCOA2 NCOA6 NCOA7 NDUFB3 NEBL NECTIN1 NEDD9 NEK4 NEK6 NELL1 NFASC NFATC1 NFATC2 NFE2L3 NFIA NFIB NFKB1 NFYC NGEF NKAIN2 NKAIN3 NLRP1 NLRP11 NLRP3 NOL10 NOL11 NOL4L NOS1 NOS1AP NOSTRIN NOX4 NPAS2 NPAS3 NPC1 NPFFR2 NPHP4 NR2C2 NRBP2 NRG1 NRG3 NRG4 NRP1 NRXN3 NSD2 NSMCE2 NSUN6 NSUN7 NTM NTN1 NTRK3 NUBPL NUF2 NUGGC NUP54 NUP88 NUS1 NVL NYAP1 OC90 OCA2 OGDH OGFOD3 OLFM3 ONECUT3 OPCML OR10R2 OR6C6 OR9Q1 ORC4 OSBP2 OSBPL10 OSBPL5 OTOG OTOP1 OXR1 P2RX3 PACC1 PACRGL PACS1 PAIP1 PALLD PALM2AKAP2 PANK1 PAPPA2 PAQR5 PARD3 PARD3B PARG PARP15 PASK PATE4 PAWR PAX3 PAX7 PBX1 PCCA PCDH15 PCDH9 PCED1B PCLO PCNX1 PCNX2 PCSK5 PCSK6 PCYOX1 PDE10A PDE1A PDE1C PDE2A PDE3A PDE4A PDE4C PDE4D PDE8B PDGFC PDGFRB PDGFRL PDK1 PDLIM1 PDLIM4 PDLIM5 PDZD2 PDZRN4 PEAK1 PEBP4 PEX5L PEX7 PFKFB3 PGGT1B PGM1 PHACTR1 PHACTR3 PHC3 PHF2 PHF21A PI4K2A PIAS1 PID1 PIEZO2 PIK3C2G PIK3C3 PIP4K2A PIWIL4 PKIB PKNOX1 PKNOX2 PKP3 PLA2G4A PLA2G4E PLA2G6 PLB1 PLCB1 PLCB4 PLCG2 PLD1 PLD2 PLD5 PLEKHA6 PLEKHB1 PLEKHH2 PLOD2 PLXNA1 PNMA8A POC1B POFUT3 POLD3 POLQ POLR1B POU2F1 POU6F1 POU6F2 PPA2 PPARA PPARG PPFIBP1 PPFIBP2 PPIE PPIH PPM1B PPM1H PPP1R1B PPP2R2B PPP2R2C PPP2R3A PPP3CA PPP3R1 PPP6C PPT1 PRAG1 PRAMEF2 PRDM10 PRDM8 PRDX5 PREX1 PREX2 PRIMA1 PRKACB PRKAG1 PRKCA PRKCB PRKCE PRKCQ PRKG1 PRKN PRORP PROSER1 PROZ PRPF8 PRR16 PRR29 PRR5 PRR5L PRRX2 PRSS12 PRSS57 PRUNE2 PSCA PSD3 PSTPIP1 PTBP2 PTEN PTGER3 PTK2B PTN PTPMT1 PTPN3 PTPRB PTPRD PTPRE PTPRF PTPRG PTPRM PTPRN2 PTPRQ PTPRS PTPRT PTPRZ1 PXK PYHIN1 QRICH2 QRSL1 QTGAL RAB12 RAB21 RAB28 RAB29 RAB31 RAB3B RAB44 RAB6A RABEP1 RAD52 RADIL RAF1 RAI14 RANBP17 RAP1A RAPGEF2 RAPGEFL1 RARB RASA1 RASAL2 RASGEF1C RASGRF2 RASGRP1 RASSF5 RASSF8 RB1 RBFOX1 RBFOX3 RBM20 RBM27 RBM33 RBMS1 RBPMS RBSN RDX REEP3 RELL1 RELT RERE RFTN1 RGL1 RGS6 RGS7 RHCE RHOBTB1 RHOJ RHPN2 RILPL1 RIMBP2 RIMS1 RIMS3 RIN3 RIOK3 RMND1 RNF121 RNF125 RNF130 RNF180 RNF213 RNF217 RNF220 RNF38 ROBO1 ROBO2 ROR1 ROR2 RORA RPAIN RPH3A RPH3AL RPRD1B RPS19 RPS23 RPS3 RPTOR RRP7A RSPH6A RTN1 RTN4RL1 RUFY1 RUNDC3B RUNX1 RUSC2 RWDD4 RYR3 S100A16 SAMD12 SAMD14 SAMSN1 SANBR SASH1 SBK1 SCAI SCAPER SCARA5 SCARB2 SCEL SCFD2 SCLT1 SCML4 SCN10A SCN2A SCN4B SCN5A SCN9A SCPEP1 SCRIB SCUBE1 SCYL3 SDC2 SDHA SDK1 SDK2 SEC11C SEC14L1 SECISBP2 SEL1L3 SEMA3A SEMA3C SEMA5A SEMA6A SEMA6D SERINC5 SERPINA11 SERPINA9 SETD2 SEZ6L SF3A3 SFMBT2 SFTA2 SGCG SGCZ SGIP1 SGK1 SGPP2 SH2D4B SH3GL2 SHANK2 SHB SHC4 SHISA6 SHISA9 SHPRH SIAH3 SIGLEC9 SIK3 SIPA1L3 SIRT1 SLAMF8 SLC10A7 SLC12A8 SLC16A7 SLC1A2 SLC1A3 SLC20A2 SLC22A1 SLC22A12 SLC22A2 SLC23A2 SLC24A3 SLC24A4 SLC27A1 SLC28A1 SLC29A3 SLC29A4 SLC2A13 SLC2A7 SLC35D4 SLC35F3 SLC36A3 SLC36A4 SLC38A12 SLC38A8 SLC39A11 SLC39A14 SLC41A2 SLC44A2 SLC44A5 SLC46A3 SLC4A7 SLC51A SLC5A1 SLC66A2 SLC6A12 SLC6A17 SLC6A2 SLC6A9 SLC8A1 SLC8A3 SLC9A2 SLC9A3 SLC9A8 SLC9A9 SLC9B1 SLCO1B1 SLCO1C1 SLCO3A1 SLCO5A1 SLIT2 SMAD4 SMAD6 SMAGP SMARCA2 SMARCD3 SMC2 SMC5 SMG1 SMIM20 SMIM24 SMOC2 SMTNL2 SMYD2 SMYD3 SMYD4 SNAP25 SNAP91 SNN SNX25 SNX29 SNX5 SOAT1 SORBS2 SORCS2 SORCS3 SOX13 SOX5 SOX6 SPACA7 SPAG17 SPARCL1 SPATA13 SPATA17 SPATA3 SPATA6L SPATS2 SPHKAP SPIDR SPINK5 SPMIP3 SPNS2 SPNS3 SPOCK3 SPON1 SPRR1B SPTA1 SPTB SPTLC2 SQOR SRC SRD5A1 SRGAP1 SRP9 SRPK1 SS18 SSBP3 SSR3 ST3GAL1 ST3GAL3 ST3GAL4 ST3GAL6 ST7 ST8SIA2 STAB2 STAC STAG1 STAT4 STAU2 STIM1 STK11 STK24 STK32A STK38 STK39 STXBP1 STXBP4 STXBP5 STXBP5L SUCLG2 SUFU SUGCT SULT2B1 SUSD3 SUSD4 SUSD6 SV2B SVIL SYK SYN3 SYNDIG1 SYNE1 SYNJ2 SYT1 SYT9 SZT2 TAF1B TAF3 TAF4 TAFA1 TAFA2 TAFA4 TARBP1 TBC1D1 TBC1D22B TBC1D2B TBP TBX19 TBX20 TCAF1 TCERG1L TCF4 TCTN3 TDRP TEAD1 TEK TENM2 TENM4 TEPSIN TESC TESMIN TG TGFA TGFBI TGS1 THADA THOC1 THRB THSD1 THSD4 THTPA TIAM2 TIGD3 TIMELESS TLE1 TLK1 TLL2 TLN2 TMED10 TMEM131 TMEM131L TMEM132D TMEM150B TMEM156 TMEM17 TMEM178B TMEM182 TMEM200C TMEM220 TMEM244 TMEM245 TMEM266 TMEM272 TMEM273 TMEM45A TMEM45B TMEM68 TMPO TMPRSS15 TMPRSS9 TMTC2 TNFAIP3 TNFRSF19 TNFRSF9 TNFSF10 TNIK TNKS2 TNNI1 TNPO3 TNS1 TNS3 TOGARAM2 TOX TOX2 TP53BP2 TP53I11 TP53INP2 TPD52 TPO TPP2 TPPP TPRG1 TRAM1 TRAPPC12 TRAPPC9 TRIM16 TRIM21 TRIM25 TRIM26 TRIM38 TRIO TRPC3 TRPC4AP TRPC6 TRPM1 TRPM3 TRPV1 TSGA10 TSHR TSHZ2 TSHZ3 TSPAN11 TSPAN14 TSPAN5 TSPAN9 TSTD1 TTC7B TTYH1 TUBE1 TUBGCP3 TULP4 TXNDC16 TYW3 UBASH3B UBE2E1 UBR4 UBTD1 UBTD2 UCK2 ULK4 UMAD1 UNC13B UNC13C UNC45A UNC5C UNC5D UNC79 UNC80 UQCC1 USH1G USP10 USP32 USP34 USP53 USP7 UST UTP15 UTRN VAMP5 VANGL1 VANGL2 VARS2 VAT1L VAV3 VEPH1 VGLL4 VPS16 VPS36 VPS45 VWF WARS1 WASHC4 WDFY4 WDR26 WDR36 WDR49 WDR72 WDR76 WDR87 WDR88 WNK1 WNT16 WNT7B WWOX XKR3 XKR4 XXYLT1 XYLT1 YEATS4 YIPF7 YWHAE YY1 ZAN ZBBX ZBTB16 ZBTB24 ZC3H12C ZC3H12D ZCCHC14 ZCCHC7 ZCWPW1 ZFAND2A ZFAT ZFP30 ZFYVE28 ZGRF1 ZHX2 ZMAT4 ZMIZ1 ZNF174 ZNF202 ZNF230 ZNF248 ZNF254 ZNF28 ZNF311 ZNF329 ZNF331 ZNF343 ZNF382 ZNF385A ZNF423 ZNF45 ZNF468 ZNF479 ZNF496 ZNF516 ZNF521 ZNF525 ZNF562 ZNF568 ZNF569 ZNF570 ZNF573 ZNF598 ZNF600 ZNF608 ZNF618 ZNF624 ZNF646 ZNF678 ZNF680 ZNF714 ZNF736 ZNF783 ZNF804B ZNF805 ZNF827 ZNF880 ZNF92 ZNF98 ZPBP ZXDC

Column: MSB-12-861-s005.xlsx-DMRs_Mothers-Symbols_Within_DMR
Caption: comparison of the smoking and the non‐smoking individuals at time of birth (Fig 2, **Table EV3**)  Table EV3  Click here for additional data file
Genes (2109): A1CF A4GNT AAK1 ABCA12 ABCA13 ABCA4 ABCA7 ABCB1 ABCC11 ABCC4 ABCC9 ABCG2 ABHD12 ABHD18 ABLIM1 ABLIM2 ABLIM3 ABO ABRAXAS1 ABTB2 ABTB3 ACACA ACBD6 ACER3 ACIN1 ACOT13 ACOT9 ACOX1 ACOX3 ACSBG1 ACSL1 ACTN4 ACTR5 ACVR2B ACYP2 ADAM12 ADAM23 ADAM29 ADAM32 ADAMTS10 ADAMTS16 ADAMTS17 ADAMTS3 ADAMTSL3 ADAP1 ADAR ADARB2 ADCY10 ADCY2 ADCY4 ADCY9 ADGRA3 ADGRB1 ADGRG6 ADGRL3 ADGRV1 ADIPOR2 ADORA1 ADPRHL1 ADSS2 ADTRP AFF1 AFF2 AFF3 AFF4 AFG1L AGAP1 AGBL1 AGMO AGPAT3 AGPAT4 AHCYL2 AHRR AIF1L AKAP11 AKAP12 AKAP13 AKAP7 AKIP1 AKNAD1 AKR1B10 AKR1C3 ALDH18A1 ALDH1A2 ALDH4A1 ALK ALLC ALOXE3 ALPK1 ALX3 AMPD3 AMZ1 ANAPC1 ANK1 ANK3 ANKDD1B ANKFN1 ANKFY1 ANKMY2 ANKRD11 ANKRD13A ANKRD33B ANKRD36 ANKRD36B ANKRD46 ANKS1B ANO3 ANOS1 ANTXR1 ANTXR2 ANTXRL ANXA10 ANXA11 AOAH AP1M1 AP2A2 AP3B1 APBA2 APBB2 APOL3 APOL6 AQP9 ARAP2 ARHGAP15 ARHGAP21 ARHGAP23 ARHGAP24 ARHGAP26 ARHGAP31 ARHGAP32 ARHGAP39 ARHGAP42 ARHGAP6 ARHGEF12 ARHGEF17 ARHGEF19 ARHGEF2 ARHGEF28 ARHGEF37 ARHGEF9 ARID1B ARK2C ARL13B ARL15 ARL5B ARL5C ARNT2 ARPC3 ARSB ARSG ARSJ ASAH2 ASB17 ASB5 ASH1L ASIC2 ASPH ASPNAT ASTN1 ASTN2 ASXL2 ATE1 ATF3 ATG16L1 ATG4C ATG7 ATOSA ATP10A ATP11B ATP13A5 ATP2B2 ATP2B4 ATP2C2 ATP6V0D2 ATP6V1C1 ATP7B ATP8A1 ATP8A2 ATP9A ATXN1 ATXN10 ATXN3 ATXN7L1 AUTS2 AVEN AZIN1 B4GALNT2 B4GALNT3 BACH2 BAIAP2 BANP BAZ1A BBOF1 BBS9 BCAP29 BCAS1 BCAS3 BCLAF3 BEND3 BFSP1 BHMT2 BICC1 BICD1 BICD2 BIN1 BIN3 BLM BLVRB BMAL2 BMERB1 BMP1 BMP6 BMPR1B BNC2 BOK BOLA3 BRD3 BRINP1 BRINP3 BRK1 BTBD9 BUD13 C14orf132 C2orf76 C2orf80 C5orf22 C8orf34 C9orf85 CA10 CA8 CABCOCO1 CACHD1 CACNA1C CACNA2D3 CACNA2D4 CACNB2 CACNB4 CACNG3 CADM2 CADPS2 CALHM4 CALM2 CALN1 CALU CAMK1D CAMK2A CAMK4 CAMKMT CAMTA1 CAPN6 CAPN9 CARD16 CARMIL1 CARNMT1 CASP4 CASP8 CATSPERB CATSPERE CATSPERT CCBE1 CCDC122 CCDC146 CCDC148 CCDC149 CCDC171 CCDC175 CCDC178 CCDC57 CCDC73 CCDC85A CCDC88C CCN6 CCND3 CCNT1 CCNY CCSER1 CCSER2 CCT3 CD180 CD200 CD200R1L CD6 CD83 CDC14A CDC37L1 CDCA4 CDCA7L CDH1 CDH12 CDH13 CDH20 CDH23 CDH4 CDH8 CDHR3 CDK19 CDK5RAP1 CDKAL1 CDON CDYL2 CEACAM20 CELF1 CELF2 CELF4 CELF5 CELF6 CENPK CEP112 CEP70 CERKL CERS2 CERS3 CERS4 CERS6 CES1 CFAP221 CFAP418 CFAP61 CFAP97 CFDP1 CHAMP1 CHCHD6 CHD2 CHD7 CHFR CHLSN CHN1 CHN2 CHODL CHP1 CHRDL1 CHRM2 CHRM3 CHRNA2 CHRNA5 CHRNA7 CHRNA9 CHRNB3 CHST11 CHST15 CHST8 CHST9 CHUK CIAO2A CILP CKAP2L CLCA1 CLCN1 CLDN12 CLEC12A CLEC16A CLEC2D CLEC3A CLEC6A CLEC7A CLIP4 CLOCK CLSTN2 CLUH CLYBL CMIP CMPK1 CMTM7 CMTM8 CNGB3 CNKSR3 CNOT1 CNOT6L CNTN1 CNTN4 CNTN5 CNTNAP2 CNTNAP3 CNTNAP4 CNTNAP5 COG3 COG5 COG6 COL13A1 COL19A1 COL22A1 COL23A1 COL24A1 COL26A1 COL27A1 COL4A4 COL4A5 COL4A6 COL6A1 COL6A6 COLEC10 COLEC12 COLGALT2 COMMD10 COMMD6 COMMD8 CORO2A CORO2B COX19 COX7B2 COX7C CP CPA2 CPAP CPEB3 CPN1 CPNE4 CPNE5 CPPED1 CPQ CPS1 CRACDL CRACR2A CRB2 CREB3L2 CRELD1 CRIM1 CRISPLD2 CRNN CRTAC1 CRTAP CSF1R CSF2RA CSGALNACT1 CSMD1 CSMD2 CSNK1A1 CSNK1G1 CSPG4 CSRNP1 CSRNP3 CST1 CSTA CTH CTIF CTNNA3 CTNND2 CTSB CTSE CUBN CUL3 CUL5 CWF19L1 CXorf58 CYFIP1 CYP19A1 CYP2C8 CYP2C9 CYP39A1 CYP4F11 CYP7A1 CYRIA CYRIB CYYR1 DAB1 DAB2 DACH2 DAD1 DAGLB DAP DAPP1 DCAF10 DCAF12 DCAF7 DCC DCDC1 DCDC2 DCDC2C DCHS2 DCLK2 DCUN1D1 DDC DDR2 DDX31 DDX56 DDX60 DENND1A DENND2A DENND2B DENND5B DEPDC1B DEPTOR DERL1 DESI2 DFFB DGKB DGKG DGKH DGKZ DGUOK DHCR24 DHDDS DHRS11 DHRS3 DHRSX DIAPH1 DIAPH2 DICER1 DIP2C DISP3 DLC1 DLG1 DLGAP1 DLGAP2 DLX4 DMD DNAH10 DNAH11 DNAH5 DNAH6 DNAH8 DNAH9 DNAJC18 DNAJC2 DNAJC24 DNAJC5B DNER DNHD1 DNTTIP2 DOCK1 DOCK10 DOCK11 DOCK4 DOCK8 DOK6 DOP1A DOP1B DOT1L DPF3 DPP10 DPP6 DPY19L3 DPYD DPYS DPYSL2 DPYSL3 DRC5 DRC7 DROSHA DSCAM DSCAML1 DSG1 DSG4 DSTYK DTD1 DTNA DTWD2 DUSP22 DUXA DYM DYNC1I1 DYNC2H1 DYNLT2 DYRK1A DYSF DZIP3 E2F7 EBF1 EBF4 ECHDC3 ECT2L EEF1AKMT2 EEPD1 EFCAB11 EFNA3 EFNA5 EFR3B EGFLAM EGLN3 EIF3A EIF3H EIF4E2 EIF4E3 EIPR1 ELL ELMO1 ELOVL5 ELP4 EMID1 EML1 EML6 ENPP2 ENPP6 ENTPD4 ENTPD5 ENTREP2 EPB41L2 EPB41L5 EPG5 EPHA1 EPHB2 EPHX1 EPHX4 EPSTI1 ERC1 ERG ERGIC1 ERICH1 ERV3-1 ESCO2 ESM1 ESPL1 ESRRG ESYT2 EVC EVPL EXOC2 EXOC3L4 EXOC4 EXOC6 EXT1 EYA1 EYA2 EYS F13A1 F2RL3 FAHD2A FAM107B FAM120A FAM135B FAM153A FAM168A FAM178B FAM181B FAM184A FAM184B FAM186A FAM193A FAM53A FAM53B FANCA FARS2 FASTKD2 FAT3 FAXC FBLN5 FBN1 FBN3 FBP1 FBP2 FBXL17 FBXL7 FBXO28 FBXO31 FBXO40 FBXO6 FCGBP FCHO2 FDX1 FECH FER1L6 FERMT1 FERMT2 FFAR4 FGD3 FGD4 FGD5 FGD6 FGF12 FGF13 FGF14 FGFR1OP2 FGFR2 FGGY FHDC1 FHIP2A FHIT FLACC1 FLI1 FLNB FLT1 FLT3 FLVCR1 FLYWCH2 FMNL2 FN1 FNDC3B FNIP1 FOCAD FOSB FOXI2 FOXJ3 FOXK2 FOXN3 FOXP1 FPR3 FRAS1 FREM2 FRG1 FRMD3 FRMD4A FRMD4B FRMPD1 FRMPD4 FRRS1 FRS3 FSIP1 FSIP2 FSTL4 FTO FYN G3BP1 GABBR2 GABPB1 GABRA4 GABRB3 GABRG3 GABRR2 GALNT10 GALNT13 GALNT14 GALNT15 GALNT17 GALNT18 GALNT2 GALNT9 GALNTL6 GALP GARIN1B GAS2 GAS2L3 GAS6 GBF1 GBP1 GBP3 GBP7 GCM1 GCNT2 GDF15 GFPT1 GFPT2 GFRA1 GGNBP2 GGT1 GGT6 GIGYF2 GIPC2 GLB1L GLDN GLI2 GLIPR1 GLIPR1L2 GLIS1 GLMN GLRA3 GLRX3 GLT1D1 GMNC GNA15 GNAI1 GNAS GNE GNGT2 GOLGA3 GOLIM4 GON4L GOT2 GP6 GPA33 GPAM GPAT2 GPATCH1 GPBP1L1 GPC5 GPC6 GPCPD1 GPHN GPM6B GPR107 GPR156 GPR173 GPR26 GPR63 GPR88 GRAMD1B GRHL2 GRHPR GRIA1 GRID1 GRID2 GRIK1 GRIK2 GRIK4 GRIN2D GRIP1 GRK5 GRM5 GRM7 GRM8 GRXCR1 GRXCR2 GSAP GSDME GSG1L GSN GSTM4 GTF2E2 GTF3C4 GTPBP10 GTPBP2 GUSB GZMB H2BC18 HABP2 HACL1 HADH HAGH HBP1 HCN1 HDAC7 HDAC9 HEATR3 HEATR5B HECA HECW1 HEG1 HELQ HELZ2 HGF HHAT HHIPL2 HIBCH HIF1AN HIPK2 HIVEP1 HIVEP2 HIVEP3 HK2 HLA-DMB HLA-DPA1 HLCS HLF HMBOX1 HMGB3 HMGCLL1 HNF1A HNF1B HOMER2 HPCAL1 HPS4 HPS5 HPSE HPSE2 HRH1 HRH4 HS3ST3A1 HS3ST4 HSD17B11 HSF2BP HSP90AA1 HTR2A HTR2C HTR3A HTRA3 HTT HUNK HYKK IARS1 ICA1 ICAM5 IDS IFFO2 IGFBP7 IGLL1 IGSF21 IGSF3 IGSF9B IL10RB IL12RB2 IL15RA IL17RD IL1RAPL1 IL1RAPL2 IL20RB IL21R IL2RA ILKAP ILRUN INAVA INIP INO80 INO80C INPP4B INPP5B INPP5F INSC IQCF1 IQGAP2 IQGAP3 IQSEC1 IQSEC2 IQSEC3 IRAG1 ITGA3 ITGA9 ITGAL ITGB6 ITK ITLN2 ITPK1 ITPR1 ITPR2 ITPR3 ITPRID1 JAZF1 JDP2 JKAMP JMY JRK KALRN KANK1 KANK3 KANK4 KANSL1 KASH5 KATNAL1 KAZN KBTBD11 KCNAB1 KCNAB2 KCNB2 KCNE1 KCNE4 KCNH1 KCNH5 KCNIP1 KCNIP3 KCNIP4 KCNJ16 KCNK15 KCNK5 KCNMA1 KCNN2 KCNN3 KCNQ2 KCNQ3 KCNS3 KCTD1 KCTD9 KDM2B KDM3A KDM4C KDM5A KDSR KHDRBS2 KIAA0319 KIAA1217 KIF13A KIF14 KIF16B KIF19 KIF21B KIF26B KIF3C KIF5C KIF6 KIRREL3 KLF11 KLF12 KLF7 KLHL1 KLHL15 KLHL32 KLRG1 KMO KNL1 KNSTRN KPNA5 KRR1 KRT17 L3MBTL4 LACC1 LAMA1 LAMA2 LAMA3 LAMA4 LAMC3 LARGE1 LARS2 LAS1L LCLAT1 LCN15 LDB2 LDLRAD3 LDLRAD4 LDLRAP1 LEPR LHFPL3 LHX6 LIG1 LIG3 LIMA1 LIMK2 LIMS1 LIN52 LINGO2 LIPC LIPI LIPN LITAF LLGL1 LMF1 LMO2 LMOD3 LMX1A LMX1B LNP1 LNX1 LOXHD1 LOXL1 LOXL2 LPAR3 LPP LRBA LRCH1 LRCH2 LRCOL1 LRFN2 LRMDA LRP1B LRP2 LRP5 LRRC25 LRRC28 LRRC3B LRRC49 LRRC4C LRRC55 LRRC58 LRRC7 LRRC72 LRRC8B LRRFIP1 LRRFIP2 LRRK1 LRRTM4 LSAMP LSS LTBP1 LTN1 LURAP1L LUZP2 LY86 LYN LYRM4 MACO1 MACROD2 MACROH2A2 MAD1L1 MAD2L2 MAG MAGI1 MAGI2 MAK16 MALL MALRD1 MAMDC2 MAML3 MAN2A1 MAOA MAOB MAP2K5 MAP2K6 MAP3K1 MAP3K7CL MAP3K9 MAPK10 MAPRE2 MARCHF1 MAST1 MAST2 MAST3 MAST4 MASTL MBD5 MBOAT1 MBP MBTPS1 MCF2L2 MCM10 MCM3AP MCM9 MCOLN2 MCPH1 MCUB MDC1 MDGA1 MECOM MED27 MEGF10 MEI4 MEIS2 MELK MEP1A MEPE MET METTL24 MGAT1 MGAT3 MGAT5B MGMT MGRN1 MGST2 MIA2 MICA MICAL2 MICAL3 MID1 MIMS1 MINAR1 MINDY3 MKKS MKLN1 MLC1 MLH1 MLPH MMD MMP20 MMP27 MOB2 MOBP MOK MON2 MOV10L1 MPHOSPH6 MPL MPPED1 MREG MROH1 MROH9 MRPL21 MRPS9 MSH3 MSI1 MSI2 MTCH1 MTCL1 MTERF3 MTHFD1L MTIF2 MTMR9 MTREX MTUS1 MTUS2 MUC19 MUC22 MVB12B MX2 MYH13 MYH14 MYH15 MYO16 MYO18B MYO1B MYO3B MYO5A MYO5B MYO7B MYO9B MYPN MYRIP MYSM1 MYT1L NAA15 NAALADL2 NAGK NALCN NALF1 NAV1 NAV2 NAV3 NBAS NBPF8 NCALD NCAM2 NCAPG2 NCAPH NCEH1 NEBL NECTIN1 NECTIN4 NEDD4L NEK10 NEK3 NEK4 NELL1 NELL2 NETO1 NFAM1 NFASC NFIA NFIB NFU1 NGEF NHERF1 NHS NHSL2 NID2 NINJ2 NIPAL3 NKAIN3 NKD1 NLGN4X NLN NLRP3 NLRP5 NMNAT2 NMNAT3 NOCT NOS1 NOS2 NOSTRIN NOTCH3 NOX4 NPAS3 NPAT NPC2 NPLOC4 NPM1 NPR1 NPR3 NPTN NR3C1 NR5A2 NRCAM NRP1 NRXN1 NRXN3 NSG2 NSUN3 NSUN6 NT5DC1 NTM NTN4 NTNG1 NUBPL NUGGC NUP35 NVL NWD1 NXNL2 NXPH1 NXPH2 OAT OC90 OCA2 OGFR OLFM2 OLFM3 OPCML OPRL1 OR13D1 OR2L13 OR4E2 OR51B5 OR8B12 OR9Q1 OSBP OSBPL1A OSBPL3 OSBPL6 OSTC OTOG OTUD7A OVOL2 OXR1 P2RX7 PABPC1L2A PACRG PACRGL PACSIN1 PADI3 PAFAH1B2 PAK4 PALD1 PALLD PAQR8 PARD3B PARD6G PARG PARP15 PARP16 PARP4 PARVB PASD1 PATJ PAX5 PBX1 PCDH15 PCED1B PCGF3 PCGF5 PCM1 PCNX2 PCP4L1 PCSK5 PCSK9 PDE10A PDE11A PDE1A PDE2A PDE3A PDE4B PDE4D PDE6C PDGFD PDGFRL PDK1 PDLIM3 PDLIM5 PDS5B PDZD2 PDZD8 PDZRN4 PEBP4 PEF1 PELI2 PEPD PER3 PERP PEX14 PEX7 PFKFB3 PGBD5 PGGHG PGM2 PHACTR1 PHACTR2 PHACTR4 PHEX PHKA2 PHLPP1 PID1 PIEZO1 PIEZO2 PIGR PIK3C2G PIK3CB PIK3R5 PIP5K1B PITPNC1 PITPNM3 PKD1L1 PKHD1 PKN2 PKP4 PLA2G4A PLA2G4E PLA2R1 PLCB1 PLCE1 PLCG2 PLCXD2 PLEC PLEKHA7 PLEKHB1 PLEKHG1 PLEKHG4B PLEKHH2 PLLP PLPP1 PLPPR1 PLS1 PLS3 PLSCR1 PLXDC2 PLXNA2 PLXNA4 PLXNC1 PNISR PNMA8A PNPLA8 POC1B POC5 PODN POFUT3 POGLUT1 POLA2 POLD3 POLE POLK POU2AF2 POU6F2 PPA2 PPARA PPARGC1B PPEF1 PPFIA1 PPFIBP1 PPFIBP2 PPP1CB PPP1R12A PPP1R14C PPP1R1C PPP1R36 PPP2R2B PPP2R2C PPP2R2D PPP3R1 PPP6R2 PRAG1 PRAMEF2 PRDM11 PRDM2 PRDM6 PRELID2 PRICKLE1 PRKACB PRKAG2 PRKAR1A PRKAR2B PRKCA PRKCB PRKG1 PRKG2 PRKN PRMT2 PRMT2IP PRODH PROM1 PRORP PRR15 PRRX2 PRSS37 PRTG PRUNE2 PSCA PSEN1 PSKH2 PSMB9 PSME3 PSMF1 PTBP2 PTGER4 PTGR3 PTH PTK2B PTPDC1 PTPN13 PTPN14 PTPN4 PTPN9 PTPRB PTPRC PTPRD PTPRE PTPRF PTPRG PTPRM PTPRN2 PTPRS PTPRT PUDP PWWP2B PXDN PXDNL PXK PYY QPCT QSOX1 QTMAN R3HCC1L RAB11FIP4 RAB12 RAB27A RAB33B RAB5B RAB6A RABEP1 RABGAP1L RAD51 RAD51B RAI1 RALBP1 RALY RALYL RANBP17 RARA RASA3 RASAL2 RASGRF2 RASSF3 RASSF8 RBFOX1 RBFOX3 RBM18 RBM20 RBMS1 RBMS3 RBPMS RBSN RCSD1 RDH13 RECK REEP1 REEP3 RELL1 RERG RETREG1 RFTN1 RFTN2 RFX6 RFX7 RGP1 RGS10 RGS12 RGS17 RGS22 RGS6 RGS7 RGSL1 RHBDD1 RHBDL2 RHCE RHEB RHOBTB3 RHOJ RHPN2 RIMKLA RIN3 RIOK3 RIPOR3 RMDN1 RMDN3 RNF122 RNF13 RNF145 RNF150 RNF152 RNF213 RNF217 RNF220 RNF41 ROBO1 ROR1 RORA RPAIN RPGRIP1 RPH3A RPH3AL RPL39L RPS6KA2 RPTOR RRAGB RREB1 RRM1 RSPO1 RSPO2 RSU1 RTF1 RTN1 RTN4IP1 RTN4R RTTN RUFY1 RUNX1 RUNX3 RUSC2 RWDD1 RWDD4 RXFP1 RXRA RYR2 RYR3 S100A13 S100A7A SAMD12 SAMD4A SAMD8 SAMSN1 SARDH SASH1 SAT1 SATB1 SAXO1 SBF2 SBNO2 SCAI SCARA5 SCFD2 SCLT1 SCML4 SCN11A SCN5A SCN8A SCP2 SCTR SDCCAG8 SDHAF4 SDK1 SDK2 SEC14L1 SEC16B SEC31A SELENOI SEMA3E SEMA3F SEMA4B SEMA5A SEMA5B SEMA6D SERINC5 SESN1 SETBP1 SEZ6L SFMBT2 SFTPD SFXN1 SFXN5 SGCD SGCZ SGMS2 SGO2 SGSM3 SGTB SH2D4B SH3KBP1 SH3PXD2A SH3RF3 SH3TC2 SHISA6 SHISA9 SHISAL1 SHLD1 SHLD2 SHROOM3 SIAH3 SIDT1 SIGLEC9 SIGLECL1 SIK3 SIPA1L3 SKAP1 SKIC8 SLAMF8 SLC10A7 SLC12A8 SLC13A3 SLC14A2 SLC16A5 SLC1A1 SLC1A2 SLC1A3 SLC1A6 SLC22A1 SLC24A2 SLC24A3 SLC25A12 SLC25A13 SLC25A21 SLC25A33 SLC26A3 SLC27A6 SLC28A3 SLC29A3 SLC2A14 SLC2A7 SLC2A9 SLC30A8 SLC31A1 SLC35D4 SLC35F1 SLC35F4 SLC37A3 SLC38A1 SLC39A11 SLC39A12 SLC44A2 SLC44A5 SLC4A4 SLC4A8 SLC6A1 SLC71A2 SLC7A11 SLC7A6OS SLC9A3 SLC9C1 SLC9D1 SLCO1B1 SLCO2A1 SLCO3A1 SLCO5A1 SLIT2 SLIT3 SLX4IP SMAD6 SMAP1 SMARCC2 SMC2 SMC5 SMC6 SMG6 SMG7 SMIM13 SMIM19 SMPD3 SMYD1 SMYD3 SNAP25 SNF8 SNX14 SNX2 SNX24 SNX29 SNX31 SNX4 SOAT2 SOBP SOD2 SORBS1 SORCS2 SOWAHD SOX10 SOX13 SOX5 SPACA7 SPAG16 SPATA13 SPATS1 SPATS2 SPATS2L SPEG SPHK2 SPHKAP SPIDR SPIN1 SPIRE1 SPMAP1 SPMIP2 SPOCK2 SPPL2A SPPL3 SPTLC3 SRBD1 SRCAP SRGAP1 SRP9 SRPK2 SRRD SRRM4 SSH2 SSR3 SSUH2 ST18 ST3GAL1 ST3GAL3 ST6GAL1 ST6GALNAC3 ST8SIA1 ST8SIA5 STARD13 STAT4 STAT5B STAU2 STIM1 STMN3 STON2 STOX2 STRIP1 STRN STS STX2 STX8 STXBP1 STXBP4 STXBP5 STYK1 SUGCT SULT1A2 SULT1B1 SUN1 SURF4 SUSD3 SUSD4 SUSD5 SV2B SVEP1 SVOP SWAP70 SYCP2L SYN1 SYN3 SYNCRIP SYNE1 SYNE2 SYNPO2 SYNPR SYNRG SYPL2 SYT12 SYT13 SYT16 SYT6 TACC2 TACC3 TACR1 TAFA1 TAFA2 TAFA5 TANGO6 TAOK1 TAP2 TAPT1 TAS2R42 TASL TAX1BP1 TBATA TBC1D1 TBC1D12 TBC1D14 TBC1D2 TBC1D22A TBC1D2B TBC1D4 TBCA TBCD TBL1X TBX3 TBXAS1 TC2N TCEAL9 TCF7L2 TCTN3 TDP2 TDRD9 TECPR2 TECRL TENM1 TENM2 TENM3 TENM4 TES TET3 TEX14 TFIP11 TGFA TGFBRAP1 THRB THSD1 THSD4 THSD7A THSD7B THTPA THUMPD2 TIAM1 TJP3 TKT TLE1 TLE4 TLL2 TM4SF1 TMA16 TMC1 TMC3 TMCC2 TMCC3 TMEM108 TMEM132B TMEM132C TMEM132D TMEM135 TMEM144 TMEM163 TMEM182 TMEM184B TMEM196 TMEM200A TMEM218 TMEM245 TMEM25 TMEM255B TMEM51 TMEM53 TMPRSS5 TMPRSS7 TMTC2 TMTC4 TNFSF10 TNFSF11 TNIK TNIP1 TNNT3 TNR TNRC18 TNRC6C TNS1 TNXB TOMM7 TOMM70 TOP3A TOX TP63 TPD52L1 TPH2 TPM4 TPO TPP2 TPRG1 TPST1 TPST2 TRABD2B TRAF1 TRANK1 TRAPPC12 TRAPPC3L TRAPPC9 TRERF1 TRHDE TRIB3 TRIM26 TRIM4 TRIM47 TRIML1 TRIO TRIOBP TRPC4 TRPC4AP TRPM1 TRPM3 TRPM6 TRPM8 TRPS1 TRPV4 TSHZ2 TSLIG3A TSNARE1 TSPAN15 TSPAN2 TSPAN5 TSPAN9 TSPOAP1 TSTD3P TTC28 TTC29 TTC7B TTI2 TUBE1 TVP23C-CDRT4 TYW1 TYW1B TYW3 UBAC2 UBAP2 UBASH3A UBASH3B UBE2E1 UBE2H UBE2R2 UBE2Z UBTD2 UCK2 UGT2B7 UGT3A2 UMAD1 UNC13C UNC13D UNC5B UNC5C UNC79 UNK UPP2 UQCRQ USH1G USP12 USP49 USP6NL USP7 UST UTS2 VAMP2 VARS2 VAT1L VAV2 VAV3 VCPIP1 VIPR1 VIPR2 VIT VKORC1L1 VPS13A VPS13C VPS37A VPS53 VPS54 VSNL1 VSTM1 VSTM4 VWA3B VWA8 VWDE VWF WARS2 WDPCP WDR20 WDR43 WDR72 WDR87 WDR88 WIPF1 WIPF3 WLS WNK1 WNK2 WNT2B WNT6 WNT7B WRNIP1 WSCD1 WWC2 WWOX WWP1 WWTR1 XG XK XKR4 XKR6 XPO4 XYLT1 YBEY YBX3 YIPF7 ZAN ZBTB16 ZBTB20 ZBTB40 ZBTB7C ZC3H12D ZC3H18 ZCCHC24 ZCCHC7 ZDBF2 ZDHHC14 ZDHHC19 ZDHHC20 ZDHHC21 ZFAT ZFP30 ZFPM2 ZFR2 ZFYVE9 ZHX2 ZMAT3 ZMAT4 ZMIZ1 ZMYM6 ZNF141 ZNF146 ZNF169 ZNF174 ZNF18 ZNF184 ZNF189 ZNF215 ZNF230 ZNF232 ZNF236 ZNF274 ZNF329 ZNF331 ZNF334 ZNF341 ZNF343 ZNF365 ZNF385D ZNF407 ZNF420 ZNF423 ZNF429 ZNF436 ZNF479 ZNF496 ZNF507 ZNF521 ZNF529 ZNF534 ZNF565 ZNF566 ZNF568 ZNF578 ZNF585A ZNF585B ZNF592 ZNF610 ZNF615 ZNF618 ZNF624 ZNF677 ZNF684 ZNF700 ZNF701 ZNF708 ZNF71 ZNF713 ZNF716 ZNF75D ZNF790 ZNF804B ZNF813 ZNF862 ZNF875 ZNHIT6 ZNRF3 ZSCAN10 ZSCAN18 ZSWIM5 ZSWIM6 ZSWIM9 ZUP1 ZW10
